Paper: PMC12868704
Gene lists read by software from the paper's tables and supplementary files (Rummagene). Names were converted to human gene symbols, whatever the organism studied; row order is not kept.

Column: 41540_2025_638_MOESM2_ESM.xlsx-Data_8-SYMBOL
Genes (291): MDM2 UBASH3B RHOT1 ATXN7 MACF1 MORC3 IKZF1 ABCA13 PIK3R1 NUP54 BCL11B CNOT2 PRKCB KDM4B DENND3 CACNA1C PIK3CB TMEM38B UBE2W STK33 HIPK2 SFMBT2 SMAD2 STAU2 CNST PTGES3 STXBP4 KDM1B STK10 ATAD2B MED12L SHPRH ARCN1 NRIP1 JADE1 PTBP3 DOT1L VAMP3 MAP4K3 DOCK1 HEXB PTTG1IP DNA2 ITGAX STX5 GATAD2B HERC6 SUZ12 SPPL3 FHIT FLT3 PATL1 EPB41 ATF7IP AP3B1 STK39 ELF1 SKI NLK HCLS1 DNM2 FNIP1 BRAF TDRD3 VPS37A DNAJC5 PPIL2 UBE2Q2 MAST3 DIS3 USP3 MED13 PIAS1 FAM53B DIAPH1 ARID1A RERE CNOT1 SUPT5H ZMYND8 DOCK5 CLNS1A ITGAM HNRNPC PHACTR4 MBNL1 GNAQ MED4 LPAR1 NF1 TBC1D14 PITPNB SOAT1 IFI30 LEPROTL1 TRA2B SRCAP KAT6A PLCL2 CCDC88C PRIMPOL NUP98 DAZAP1 CAMKMT KLRC4-KLRK1 EXOSC10 METTL9 SLC11A2 RPS6KA5 YWHAE DOCK8 CHD2 RASA3 TEP1 FBXL17 SLC30A7 TRAPPC9 ATM MYO9B TRIM58 SPI1 UBQLN1 AFF2 PCMT1 GNPTAB UBE4B DPY19L2 BAZ1A CEPT1 CFLAR XRN2 SMARCC1 PGAM5 AGFG1 PTPN22 ANKRD13C UBE2I RCL1 REV3L ZC3H12C GATAD2A RAB3IP CREBBP ASAP1 PLCG2 RAB23 PARP8 JARID2 SLC15A4 MLH3 CBL LYST FTO LIN54 XPO1 USP4 PREX1 APLF ASH2L EXOC6B NEK7 RBM12 NFAT5 NEIL3 DYRK1A RAD23B AXIN1 SOS2 DENND1A WDFY1 RBM39 RAB3D LAPTM4B HSPA9 HIPK1 ARAP2 ZZZ3 GMIP CMTM3 CHD9 RBM23 NUP50 TRIO AKT3 PFDN2 IRAK3 SMO ARID1B IQGAP1 SETBP1 FANCL SCAF8 MED17 SHOC2 HECTD1 LNPEP ATXN2 RNF13 ITPR2 GOLPH3 MAP2K4 PRKG2 NDC1 KDM1A DOCK11 HTT SKP1 MAP3K2 TNFAIP3 USP25 BPTF ATF2 HAVCR2 ARHGAP5 ATP8B4 RTN4 IQGAP2 MARK3 PAN3 PRKACB NFAM1 MAP3K1 KMT2C TRAPPC8 PIWIL4 ERI3 SRSF4 URI1 RBBP8 ZCCHC7 SUPT16H CCDC91 AK9 QKI PLA2G4A LSM14A INTS2 STK40 USO1 PRDM2 TMED2 ARHGAP26 LYN RHOF KPNA5 SAMHD1 CNIH4 TANK ITCH ATP9B CHD7 RPS6KA3 NCOA4 CD53 SLC8A3 AP3S1 PSD3 TERF2 VPS13A VPS13C TBC1D1 ALAS1 FAM169A STK3 RNF216 PAK1 RANBP17 TAOK1 CANX RNF4 WNK1 HACE1 COPA IBTK ITGAL GGA3 IGF2R GNB1 ASH1L HM13 ICA1 SH3KBP1 FGD4 DNMT3B SEC31A ARL8B ELK4 RAB27A ARHGAP32 BRAP RACGAP1
